Paper: PMC12009944
Source: Rummagene, which extracts columns of genes from supplementary tables. Genes are given as human symbols even where the study used another organism, and not in the table's order.

Column: fpsyt-16-1464676.nxml-Table_7-Name
Genes (10): CACNA1C, CACNB2, CSMD1, DLG2, DPYD, FYN, GRIA1, GRIN2A, NRXN1, ZNF804A

Column: fpsyt-16-1464676.nxml-Table_10-Name
Genes (10): ATM, BCL2L1, BMI1, BRCA1, CDK6, CSF2, H2AC18, NF1, RUNX1, STAT1
